Paper: PMC9523645
Gene lists read by software from the paper's tables and supplementary files (Rummagene). Names were converted to human gene symbols, whatever the organism studied; row order is not kept.

Column: 42003_2022_3986_MOESM5_ESM.xlsx-MassSpec_Normalized-Unnamed_1
Caption: To identify how glycolysis genes are upregulated and cause the physiological differences upon SARS-CoV-**2**  Supplementary Data 2
Genes (654): AAR2, ABCD3, ABLIM1, ACAP2, ACLY, ACTL6A, ACTR1A, ACTR2, ADRM1, AGK, AIFM1, AKAP12, AKAP8L, ALDH1B1, ALDH3A2, ALG1, ALG13, AMFR, ANGEL1, ANKRD13A, APLP2, ARCN1, ARF4, ARFGEF1, ARHGAP12, ARL1, ARL6IP5, ARMC6, ARMCX3, ATAD3A, ATAD3B, ATG9A, ATP1A1, ATP1B3, ATP2A2, ATP5F1A, ATP5F1B, ATP5F1C, ATP5F1D, ATP5PB, ATP5PD, ATP5PO, ATP6AP1, ATP6AP2, ATP6V0A2, ATP6V1A, ATP6V1H, ATXN10, AUP1, BAG6, BIRC6, BMS1, BRAT1, BRI3BP, BTAF1, BTF3, BZW1, CACYBP, CADPS2, CALR, CAMSAP3, CAND1, CANX, CAPZA1, CAV1, CCDC47, CCDC8, CDC123, CDC37, CDIPT, CDK1, CDKL2, CDS2, CEPT1, CERS2, CFL1, CHCHD3, CHD4, CHP1, CHPT1, CHST14, CIAO2B, CIP2A, CKAP4, CKAP5, CLCC1, CLGN, CLN6, CLNS1A, CLPTM1, CLPTM1L, CLTC, CLU, CNIH4, CNOT1, COG8, COPA, COPB2, COPE, COPG1, COPG2, COPRS, CORO1C, CPD, CPNE1, CRTAP, CSE1L, CTPS1, CYC1, CYP51A1, DAD1, DARS1, DCAF8, DCTN2, DDB1, DDOST, DDX20, DDX21, DDX3X, DDX5, DERL1, DHCR24, DHCR7, DHX15, DHX9, DLAT, DNAAF5, DNAJA2, DNAJA3, DNAJB1, DNAJB12, DNAJB2, DNAJB4, DNAJC16, DNAJC7, DPY19L1, DSP, DYNC1I2, DYNLT1, EBP, ECPAS, EEF2, EFTUD2, EI24, EIF2AK2, EIF2B2, EIF2B5, EIF2S3, EIF3A, EIF3B, EIF3F, EIF3G, EIF3H, EIF3I, EIF3M, EIF4B, EIF5, ELMO2, ELOC, ELP1, EMC1, EMC2, EMC6, EMC7, EMD, ERGIC2, ERGIC3, ERLIN1, ERLIN2, ESYT2, EXOC4, EXOC5, EXOC7, EXOC8, FAF2, FAM3A, FAM3C, FAM8A1, FANCD2, FANCI, FAR1, FASN, FASTKD5, FAU, FBL, FCHO2, FDFT1, FKBP8, FLNA, GART, GBF1, GCC2, GCN1, GEMIN4, GEMIN5, GEMIN6, GET3, GET4, GGCX, GK, GLMN, GNL3, GOLGA2, GOLGA3, GOLT1B, GPN3, GRWD1, H2AC20, H3-3A, HACD3, HACL2, HADHB, HAX1, HDX, HEATR1, HEATR3, HECTD3, HERC2, HLA-A, HM13, HNRNPA0, HNRNPA1, HNRNPAB, HNRNPD, HNRNPF, HNRNPK, HNRNPL, HNRNPM, HNRNPU, HS2ST1, HSD17B12, HSP90AA1, HSP90AB1, HSP90B1, HSPA5, HUWE1, IARS1, IGF2R, IMMT, IMPDH2, INTS2, IPO11, IPO13, IPO5, IPO7, IPO8, IPO9, ITGB1, ITM2C, IVNS1ABP, JAK1, KIF5A, KPNB1, L3MBTL2, LAMB1, LAPTM4A, LBR, LMAN1, LMAN2, LMNB1, LPCAT1, LRPPRC, LTN1, MACO1, MAGED2, MANBA, MAP1B, MAP3K7, MAP7D1, MAT2A, MGA, MMS19, MMS22L, MOGS, MON2, MSH6, MT-ATP6, MT-CO2, MT-ND1, MT-ND2, MTA2, MTCH1, MTCH2, MTOR, MTX2, MYBBP1A, MYH9, MYL6, NACA, NAMPT, NCAPD2, NCBP1, NCDN, NCLN, NCSTN, NDFIP1, NDUFA8, NDUFA9, NDUFB10, NDUFB7, NDUFS1, NDUFS2, NDUFS3, NDUFS8, NF1, NOM1, NOMO1, NONO, NPLOC4, NSRP1, NT5C2, NUP107, NUP133, NUP160, NUP188, NUP210, NUP37, NUP43, NUP85, NUP93, OGT, OPA1, OS9, OSBPL8, OSTC, OTUD4, OXA1L, P3H1, P4HB, PABPC1, PABPC4, PABPN1, PCBP1, PCBP2, PCGF6, PCNA, PCNX1, PDHA1, PDHB, PDIA3, PDS5A, PDXDC1, PEX3, PFKFB3, PGRMC1, PHGDH, PIGK, PIGS, PIGU, PJA2, PLD3, PLK1, PLOD1, PLSCR1, POMK, PON2, PPIA, PPM1B, PPP1CA, PPP2R1A, PPP2R2D, PPP6C, PPP6R1, PPP6R3, PPT1, PRDX1, PRDX4, PRDX6, PRKACA, PRKAR1A, PRKDC, PRMT1, PRMT5, PRPF31, PRPF8, PSMA1, PSMA3, PSMA4, PSMA5, PSMA7, PSMB1, PSMB2, PSMB3, PSMB4, PSMB6, PSMB7, PSMC1, PSMC2, PSMC3, PSMC4, PSMC5, PSMC6, PSMD1, PSMD11, PSMD12, PSMD13, PSMD14, PSMD2, PSMD4, PSMD7, PSMD8, PTBP1, PTDSS1, PTGES3, PTRH2, QPCTL, RAB10, RAB32, RAB7A, RABL3, RACK1, RAD23B, RAN, RANBP1, RANBP2, RANBP6, RANGAP1, RARS1, RARS2, RBBP4, RBM5, RBM6, RBMX, RCN1, RDH11, REEP5, RETREG3, RFC3, RHBDD3, RIF1, RINT1, RMDN3, RMND1, RNF126, RNF2, RPAP1, RPL10, RPL10A, RPL11, RPL12, RPL14, RPL15, RPL21, RPL23, RPL23A, RPL24, RPL27, RPL28, RPL3, RPL30, RPL35, RPL36, RPL5, RPL6, RPL8, RPN1, RPS13, RPS15, RPS18, RPS19, RPS23, RPS25, RPS26, RPS27L, RPS28, RPS29, RPS3A, RPS4X, RPS5, RPS8, RPS9, RPSA, RRBP1, RTN3, RTN4, SAAL1, SAMM50, SAR1A, SCAMP3, SCD, SCFD1, SDHA, SEC11A, SEC16A, SEC22B, SEC61A1, SEC61B, SEC63, SEL1L, SEMA3C, SF3B1, SF3B2, SF3B3, SF3B6, SGTA, SIGMAR1, SLAIN2, SLC16A1, SLC16A10, SLC1A3, SLC1A5, SLC25A1, SLC25A11, SLC27A4, SLC2A1, SLC30A7, SLC35B2, SLC3A2, SLC6A15, SLC6A8, SLC7A1, SLC7A5, SLC7A6, SMARCA4, SMC2, SMC4, SMN1, SMPD4, SNRNP200, SNRNP70, SNRPA1, SNRPB, SNRPD2, SNRPD3, SNRPE, SNRPF, SNRPG, SOAT1, SPCS2, SPIN1, SPINDOC, SPTBN1, SPTLC2, SQLE, SQSTM1, SRP19, SRP68, SRPRB, SSR1, SSR3, SSR4, SSRP1, ST13, STIM1, STK38L, STOM, STOML2, STRAP, STT3A, STT3B, STUB1, STX18, SUN2, SYS1, TAB2, TAB3, TARDBP, TBC1D15, TBC1D9, TCP1, TECR, TELO2, TFB2M, TFDP1, TFRC, THADA, THOC3, THRAP3, TIMM23B, TIMM50, TIMP1, TM9SF3, TMCO1, TMED1, TMED10, TMED5, TMED8, TMED9, TMEM106C, TMEM109, TMEM115, TMEM161A, TMEM165, TMEM201, TMEM205, TMEM259, TMEM33, TMEM38B, TMEM41B, TMEM43, TMEM59, TMPO, TMTC3, TMX1, TMX3, TNPO1, TNPO3, TNRC6B, TOMM22, TOMM40, TOR1A, TOR1AIP1, TOR3A, TRAFD1, TRIM28, TRIP13, TSPYL1, TTC27, TTI1, TTYH3, TUBA1C, TUBG1, TUBGCP2, TUBGCP3, TUBGCP4, TUFM, TXN, UBAC2, UBAP2L, UBIAD1, UBL4A, UBQLN2, UBR4, UBR5, UFD1, UNC45A, USP15, USP9X, VANGL1, VAPA, VCP, VDAC1, VDAC2, VDAC3, VIM, VKORC1L1, VMP1, VPS13A, WDR77, WLS, WRNIP1, XPO1, XPO4, XPO5, XPO7, XPOT, YARS1, YIPF3, ZBTB24, ZC3HAV1, ZCCHC10, ZMPSTE24, ZW10, ZZEF1
